Source: Rummagene, which extracts columns of genes from supplementary tables. Genes are given as human symbols even where the study used another organism, and not in the table's order.

Genes (8): CD22 CD8A PTPRC CD34 ITGB2 CD4 CR2 CD5
Column: VCO-23-331.nxml-TABLE_2-Marker

Paper: PMC12378112
